Source: Rummagene, which extracts columns of genes from supplementary tables. Genes are given as human symbols even where the study used another organism, and not in the table's order.

Genes (1407): IL5RA, OAZ2, CD86, ZNF512B, GNL1, ACTR3, CDIPT, MICAL2, EXOSC10, SLC35B1, SLC25A28, SLC5A1, SF3B2, CBX6, CES2, ARIH1, UCP2, LLGL2, RPS9, VAMP3, ABI2, SLC25A14, ARPP19, RNASET2, WBP1L, APOE, TBCD, MAPRE1, SFTPB, LIG1, MRPS18B, CD59, GPR27, MRPL49, PSG4, CXCL9, EXOSC7, DVL2, DUS1L, CST6, FAM174B, EFEMP2, SDHA, RAB2A, XPA, INSIG1, DPYSL3, GPHN, TRAK1, CKAP4, ABHD17A, DDX21, RC3H2, NOSIP, TMA7, NTHL1, SSX2IP, COL7A1, GZMB, PKP4, ZNF444, HSPBP1, UBQLN4, UBE2D3, PCLAF, PHKA2, SDC4, TXN2, PRKX, DDX3X, GNAS, YEATS2, PROSER1, CFAP45, CYP4B1, G6PC3, FBXO11, IMPDH2, MAST3, ACBD4, REEP5, HDAC3, IFIT5, XPO7, UBN1, NUDCD3, NUP50, BDH2, CAND2, EPS8L1, SOBP, KCNC1, ME2, LYRM9, SERBP1, LAMB2, KIF22, SNRNP35, GTF2H3, PDIA4, BMP7, IDI1, CDYL, ANKRD12, RPS6KA3, LONP1, PIK3CD, LGALS4, ALDH3A2, VAV3, ATP5IF1, PEBP1, MCUB, UTP20, HIF1AN, DUT, YIPF1, MAT2A, PPIF, PKNOX1, TPPP3, ITGB5, SPAG5, ENOSF1, RNF39, AK2, ZAP70, GEMIN2, EIF2B5, CHD3, UBE2NL, TUG1, DHX15, FERRY3, EXOC7, BTN2A1, LAS1L, TMCO6, LYN, CYP27A1, ARHGDIA, ITPR1, SKP1, GFER, USP22, NPRL3, LAMA5, UQCR11, TIMP1, SP110, MPZL1, SLC6A6, TMEM248, LAMC2, POLR2H, ARF3, TOE1, SLC52A2, GRN, UBE2G2, SOS1, CLIC4, AMPD2, HEMK1, RBBP6, GUSB, SGSM3, USP18, WNT4, CD55, NET1, DIP2A, TRIB2, FBXW12, IFNAR2, CHST3, POR, ERCC2, GK, TAOK1, TUBB1, VRK2, PGF, MAP2K5, EIF3B, MAPK14, DNAJC10, YBX2, UBXN4, EHD4, PEX11A, FRAT2, ERBB2, CD3G, B3GAT3, OVOL2, SLC6A14, SSR1, NIT2, FKBP4, CLINT1, JRK, APLP2, CUL9, AP2A2, ACAA2, STS, DHX30, RRP1B, SH2B3, IFT25, IL19, EHMT2, MCL1, PDPK1, F11R, NAP1L4, MAP1A, MBD3, SEMA5A, NUBP2, NAMPT, MYL5, PARP2, OAS2, ARL2BP, RAD52, CALCRL, TUBA1A, ATP6V1G1, AKAP11, ETFB, ZNF395, CBY1, DCTN5, ASPH, CTSD, NISCH, ZDHHC3, MFN1, POLR1E, ZNF160, ALDH6A1, H2BC12L, NLRX1, GSPT1, OCA2, R3HCC1, ZNF287, CAPN5, TMCC1, NAP1L1, FASTK, SCNN1A, MAPK9, NIPAL2, STAT3, JAG2, SPSB3, ZNF544, RFNG, ERLIN1, SOWAHC, ME3, CHD4, MAS1, PRR3, GDI2, APRT, GRIK2, SERPINB1, DDA1, CDC42EP1, EPHB4, G3BP2, SEC61G, SYF2, ARL6IP4, DOCK6, NBN, TNFSF10, PDIA6, NFATC2IP, MTMR11, SLC35E1, YBX3, RAB5C, BRF1, GLRX, NRP1, GARRE1, SAMHD1, NUAK1, CD40, PHLDA3, FNDC3A, ANXA9, CTSB, ATP5F1D, RHEB, WWP2, RRAD, CA5B, CDK9, ELL3, NPEPPS, ATG9A, BZW1, ATP2C2, MT1F, MVB12B, TRIM45, NRBP1, IFNG, NBL1, NBEAL2, GLRX2, ADAM19, PLLP, MRPS18A, OR7A17, CUEDC2, LAMTOR2, CHMP1A, BAIAP2, DTNB, TRAPPC9, ATP10B, NOS2, RBM38, MPG, MRPL28, AHCYL2, FOXN3, ICMT, ASMTL, SCIN, DCAF11, PEX14, PPA1, B4GALT7, RPS28, AP1S2, LAGE3, IDO1, ZNF358, MALL, CD80, EPS8, PRF1, SRSF1, MKNK2, SPATS2L, KPNA1, ARPIN, DUOX1, NDRG3, CGGBP1, BIN3, SMCHD1, CREM, RAE1, KRT10, SNAPC4, CLBA1, UGT2B15, SMPD3, TSPAN31, BCAP31, IRF2, TRIM21, PPIE, IGF1R, PIAS2, DCTN6, NADK, RBMX2, MYBBP1A, ATP5MC2, GEM, NDUFA13, DLGAP1, CYFIP2, SGSM2, LRPAP1, RALB, UBE2D4, NAB1, NOTCH3, NAT2, ZNF562, TBC1D22A, RARRES2, CEBPA, MET, NEK9, WIPI1, ZNF446, SAP18, RPS6KA1, PACS2, LRCH4, PIN1, LAMP1, CALML3, SLC50A1, APOC1, ATP6V0E1, AFTPH, PDE8A, YWHAZ, POMT1, TRAPPC6A, VILL, KDELR3, CASKIN2, BCAM, INTS3, COASY, HNRNPUL1, INTS1, DDX11, TMEM161A, SPRY4, HPSE, HLA-DQB1, POLG, TNPO2, LRRC59, CSF3, A2M, LRP4, RPL22, BPNT2, KXD1, SLCO2A1, PANX1, VDAC3, CYP3A4, HSP90B1, DNAL4, AK1, EDC4, PLA1A, CACFD1, ICAM1, PML, NTRK3, USP9X, GINS3, B4GAT1, MSH3, TTC12, ATP13A3, ZBED1, MTX1, SLC17A5, PIK3IP1, TNFRSF10D, VSIG4, SNRPC, ADGB, ZMIZ2, SPTAN1, ANXA3, ARAP1, DYNLRB1, RPL35A, DENR, C14orf93, GALNT11, USO1, GAPVD1, PPARD, RABGGTB, RBP1, SLC25A15, RAC2, CAPRIN1, CLSTN2, E2F3, DGKZ, NEBL, SAP30BP, ING4, ABCC10, PCBP1, VPS16, ACACB, CLU, ZNF611, CUTA, RETREG3, TTLL5, RNF187, HMGN4, PHF20, RAB13, PCCA, NPHS2, STAM2, EPN3, VGLL4, MLANA, ELOB, MUC16, EPS15L1, SEC61B, PMM1, ECH1, PSMD4, JADE1, MTRF1L, NUCB1, PPP2R1B, CEL, PRPF19, GCHFR, RIPK4, GTF2H1, GAL3ST4, GNB1, ATP1B1, RIOK3, ECSIT, PGGHG, PICALM, HYOU1, CYP4F12, DDRGK1, TMED2, FAM174C, OXSR1, IGSF3, ITFG1, OASL, SPCS2, MUTYH, BPIFA1, ASPSCR1, MZF1, CSF2RB, CPTP, COL6A1, RXRA, JPT2, PRKAR1A, UBR4, JAK2, LARS1, EIF2AK2, ARPC4, ETV6, COX4I1, KARS1, SHFL, PEX19, EIF5, CFAP46, FEZ1, BFAR, NDUFB7, ACOT11, PHF11, CDK5RAP1, NDUFA8, DNASE2, SLC25A46, WDR48, ATG2A, CHST4, C6orf62, UBE2H, USP4, PCID2, FAF2, TLR5, CD46, HOMER3, FAAH, MYOF, CTDSPL, MT1X, PDLIM4, CST4, KLF12, BUD31, REX1BD, DRG2, SKIC2, SERPINB4, PINK1, IRF3, GLT8D1, PTP4A1, SZRD1, NME3, ARF4, SETD1B, TAP2, EIF3L, XPNPEP1, APP, TRIM22, OSBPL8, SRSF3, DNAJC8, BACE1, SCAND1, VPS13D, NFKBIB, PRR14, DNAJB9, MMP12, MUS81, ARFIP1, RNF19B, FMR1, ACSF2, ERN2, MANF, WBP11, ALMS1, TMEM186, SLC25A37, IFIH1, CROCC, MRAS, PES1, HERC5, WARS1, RHOQ, TTC23, RUVBL2, CARS1, QKI, CCDC28B, LCT, LGALS8, GPR162, LILRA2, TMF1, TRPM3, PPFIBP2, SDCBP, ADAM28, PPP1R7, PSMC2, TRMT13, YME1L1, SPN, DDX49, RHOT2, ILKAP, FOXO3, MCM7, SLC27A3, MRPS30, TLE3, ARHGEF4, TRIM27, SLC25A17, ABCC5, SERPINB6, LMNB1, MPP2, PAN2, PFKFB1, ABCF2, DRAM1, ASH2L, SMARCA4, IFITM3, NUMA1, CD38, SLC39A8, NUDC, UBE2B, PPFIA1, PRRG4, MAN1B1, ACTR2, WRAP53, SH3GLB1, RPL18, TSPO2, SMARCD2, MYB, MPST, PEA15, AGR2, ZC2HC1C, SPAG7, IFNGR1, NFRKB, WDR13, CIRBP, FHIP2B, PAIP1, SCRIB, PTPRE, C1S, TMT1A, GOLGB1, DIMT1, PHKB, KDM4A, DR1, EPHB6, ORAI3, CFAP410, ELMO2, CLEC11A, SLC67A1, DCP1A, DYNC1H1, RTCB, MUC5AC, RNASE6, PRKAB1, TNPO3, ANP32A, MAX, SOX13, CHKB, OGA, CSNK2A1, UBE2I, WIPI2, PROC, AAMDC, SEC31A, KLHL21, OXLD1, GLUD1, CALCOCO2, KDM8, FGFR3, PECAM1, FAXDC2, FKBP11, HAUS2, KLHDC10, GNA11, CDC14A, ITPKB, STOM, VAC14, BAZ1A, GGCX, MAST2, MYO1C, SLC66A2, SMARCA2, STAT1, WDTC1, C21orf91, SNRNP70, MTHFD2, OSBP, DDIT4, S100A13, AMD1, CFHR2, RASSF7, CCDC51, PI3, FBXO9, PREP, PPP1R13B, GNPDA1, ACAD8, SLC35A3, EFCAB6, RARRES1, DNAJB6, PLCB2, LAMP3, MXRA5, GATD3, PSAP, PHLPP2, SELENBP1, ZNF721, PIN4, LDHA, SLC6A8, STRADA, EFHC1, DNAI2, REXO4, ZNF408, IARS1, ARMH3, C1orf116, TRIM8, ZXDC, EPS8L2, PRKCZ, CXCL10, BRD8, TPD52, CD2BP2, RRBP1, EEF2, PTPRD, ERP29, HDAC1, DGKD, ELF4, DNAH9, DDOST, GAS7, TNFAIP3, PLSCR1, PCYT1B, VPS28, NSMCE4A, SCAP, SLC25A6, KCTD15, SPTLC2, PPP1R2, RAPGEFL1, CCT2, TPM4, LPP, COX6B1, CDK10, GCH1, CXCL1, GZMA, LPAR1, RUFY1, CDIP1, ZC3HAV1, ERP44, KDELR2, KRT6B, CANX, RRM1, RIN3, GBP1, NSD2, B9D2, SRGAP3, ARPC5, ISYNA1, AP2S1, AP1M2, RBM25, CELSR2, PACSIN2, SLC12A3, ALDH5A1, CALU, CUL4B, LDLRAD4, FNDC3B, ANXA7, MAN2A2, USP7, CASP6, ADD1, HSD11B2, FARS2, BLCAP, TMEM160, CIB1, CNPY3, COL11A2, AGAP1, SFXN3, HLA-DQA1, ENDOG, SCML2, TSPOAP1, YKT6, PEF1, MDC1, TNNI2, DHCR7, RBM10, GULP1, UBAP2, SEC24A, SEMA3F, SH2D4A, OPLAH, P3H1, SETX, WEE1, TUBGCP2, KCNJ15, TBL1X, RFXANK, N4BP1, UROD, IRS2, ABCD4, RNFT2, ZMYM4, ARL1, HPX, TMED5, ALG13, CEACAM1, MTUS1, RING1, ANAPC5, RPL14, TST, LTBP3, KIAA0930, CLOCK, CSRNP2, DPEP2, HSPBAP1, SRPRA, CD81, SURF1, TRAM1, SPEF1, CCNB2, CACNB1, ETS2, BATF3, CDK5RAP3, KLK10, CXCL2, SYNRG, SIX2, TFCP2, PLXNA1, MRTO4, ZNF688, SUGP2, PLPPR3, RNF43, KLHL22, RAB1A, PSMA1, IL15RA, ISG20, HSPA5, ADD2, OGFOD2, TGOLN2, YWHAE, ANKRD6, MRTFB, ZMYM2, ZNF133, INTS15, AP3B1, FKBP1A, NXT2, ETV1, RGS12, DLC1, TSPAN4, BMPR1A, DDB2, GPX4, TOM1, VEGFA, MAB21L4, TUBA4B, MAZ, CEP57, MYCL, KIF3B, TRIM3, GNPTAB, ARHGAP35, RBM6, LPIN2, CDC42, DENND2B, HIP1R, VEZF1, KIF5B, PLS1, MGAT5, P2RY6, CHST11, EXD3, NDUFS6, RNF114, UBE2A, NUCKS1, MAN1A2, ZNF552, GLRX3, KRT75, BEX3, CASP1, GAS2L1, UBR2, ITCH, CEP131, AP2M1, UTY, COMMD10, MIOS, SLC75A1, PHGDH, B3GALT4, SCNN1B, FGFR1, SYMPK, CCHCR1, ACOX2, EML4, CD47, IL13RA1, RUBCN, APOL6, DNAJC16, MACF1, PTP4A3, NMI, NDUFV1, NDUFB2, DIAPH1, TRIM38, ING1, ZBED5, LRRC8E, MMP14, LRRFIP1, PRDX2, SETD4, USP20, DYSF, PLXNB2, UGCG, GNS, TFG, FGGY, UNG, BCL2L14, PLEKHS1, RALGDS, PIP4K2B, TBC1D2B, MEPCE, TRAP1, PLIN3, ENG, PRDM2, P4HTM, BANP, ATP8B1, ZNF432, ACOT9, MRPL57, KRT15, KYNU, SIK2, RPL36, MRM2, NFIL3, CADM3, WDR46, PPOX, NOLC1, GLB1L, NCOR2, BICDL1, EEIG1, GGA2, AHNAK2, PRPF31, OAZ3, UBE2N, USP10, MT1G, COPS8, SHC1, VPS37C, QTGAL, LDAF1, SMURF1, PFKFB2, PLA2G15, TARDBP, CYB5R3, NECAP1, HSPD1, CTSA, SELENOP, MYO15B, EDF1, AKR7A2, ARFGAP1, NDUFV2, KAZN, METTL13, TCF25, TASOR, TECR, LMF1, CAPN3, RPS19, SIGIRR, IDE, TARBP2, SERPINB9, LILRB3, SOX4, TRIO, ERI3, TEX264, PRKAR2A, RIBC2, COPB1, MOB4, AHNAK, RETREG2, MFSD12, EEF1D, SECTM1, TSNAXIP1, NUDT18, EDNRA, SS18, EIF3K, POLR1B, PRPF6, IFT46, CSHL1, CARS2, PGK1, XRCC1, INHA, LDLRAP1, TRIOBP, DBT, TOR1B, KPNA6, RAB27A, COQ4, UPF3A, PCYOX1L, GFPT1, SERPINA7, ANKZF1, RAD1, MZT2B, ALDH3A1, RAD9A, ALDH7A1, DPYSL2, RAP1GDS1, TSR1, BTBD1, EFCAB14, ALDH4A1, PNO1, WWTR1, RDH11, XYLT2, SLC35D2, GPC1, AIM2, GON4L, PSMD12, TRIM52, CTSW, RABGAP1, DUS2, ZNF3, MMP10, CELF1, TNFRSF21, HMGCS1, SMC4, TMEM222, MAFF, ATM, DDX42, NSUN5, SGF29, PRRC1, TOP1, GALT, LAP3, PI4KB, NPTXR, RND3, SULF1, ABCA7, ZNF835, CSTF2T, LDLR, TMCO1, STK38, GLS, ARF6, CD19, TOR1A, IFI16, THADA, GYG1, PEX16, RBPMS, REPIN1, SMN1, MAN1C1, NDUFB8, TSPY1, BRD3, P3H4, NFYC, KLHL9, LMBR1L, SRSF5, RELA, OAS1, FKBP9, MT1HL1, TBK1, HDLBP, THAP11, ECHDC2, NR2F6, CPE, PRDX6, ANGEL2, ARFGEF1, CXXC1, SIDT2, HEY1, KHNYN, ECI1, ERCC1, SIL1, ZC3H14, PPP6R2, ADGRG1, CSNK1A1, MAPK1, DCTN2, IFIT2, CALM1, RCBTB2, PLCB1, DAPP1, ANP32B, IFI44L, SCD5, PRR11, PARVA, CACNB3, GPR75, NCF4, FAS, MS4A1, POLR2L, FAT2, HLA-DPA1, RBMS1, MINK1, MAGED2, TP53AIP1, FAR2, CEP72, SLC28A2, ARFGAP3, COQ8A, NOVA2, IFIT1, CTBP2, MYL6B, PDZK1IP1, RET, MAPKBP1, DNAJB2, PTP4A2, CTSF, FUS, SLC31A2, DNPEP, DCAF1, ALCAM, OBSL1, ZMYND10, ERO1A, MICALL2, ADAP2, KLHDC3, KPNB1, MOB1A, CXCL8, MLX, SELENOT, USP14, DTYMK, RAB22A, KDM6A, TEKT2, TMEM254, ARMCX2, MX2, SLC52A1, CNMD, NINL, PDP1, SKIC8, ZFR2, MT1H, CPSF6, WDR1, IFI44, GGA1, PARM1, APH1A, MED16, SEC23B, ZC3H7B, EIF5A, GSS, CREB3L2, PTPRF, SFMBT1, POLR2C, DLG5, MFSD11, FAM3A, ZNF267, YY1AP1, LIMK2, ATP5ME, ARHGAP1, SPAG8, TLE2, INAVA, MYDGF, CHMP1B, TUBGCP4, CCL2, NOTCH1, NR4A3, STK11, CDC34, C4BPA, ZBTB20, SYNGR1, OCEL1, ADISSP, SH3TC2, SP140L, CALR, PDE6D, OAS3, SAR1A, PSMC5, GABPB1, LITAF, SIRT5, DSTYK, PSMA3, CDC50A, FUT6, EIF3D, TGM2, TXNRD2, KCNK1, NCK1, TSPAN3, CFLAR, CD24, TACC2, FLNB, WWC1, TOMM22, SOCS1, MAP3K13, MYC, BRAP, ACTB, AGK, GNL3L, FAM53B, INA, TCEA2, HOOK2, PGM3, TP63, SLC16A5, CDC5L, MALT1, WTAP, MAP2K1, NINJ2, EZH1, RHOH, HNRNPK, ICAM2, PIP5K1C, FDXR, FLOT1, IDH3B, INSR, MID1, H1-10
Column: 41598_2019_54051_MOESM2_ESM.xlsx-S4_probe_smk-sex_interaction-Unnamed_7
Caption: that were significantly associated with smoking status and sex are shown in Supplementary Tables **2**  Supplementary Tables

Genes (10): SNTB1, PGRMC1, OSBPL6, NPAS3, ARHGEF26, HEY2, SLIT2, PROS1, USP51, CYP4X1
Column: 41598_2019_54051_MOESM2_ESM.xlsx-S7_top_Module_Gene-Genes_with_the_hishest_membership_in_the_replicated_modules
Caption: that were significantly associated with smoking status and sex are shown in Supplementary Tables **2**  Supplementary Tables

Genes (10): TALDO1, AKR1C2, NQO1, AKR1C3, GPX2, SLC7A11, MUCL1, CABYR, AKR1C1, AKR1B10
Column: 41598_2019_54051_MOESM2_ESM.xlsx-S7_top_Module_Gene-Unnamed_4
Caption: that were significantly associated with smoking status and sex are shown in Supplementary Tables **2**  Supplementary Tables

Genes (10): CEACAM6, CDC42EP5, S100P, FAM114A1, AGR2, GMDS, S100A14, FKBP11, GALE, CEACAM5
Column: 41598_2019_54051_MOESM2_ESM.xlsx-S7_top_Module_Gene-Unnamed_8
Caption: that were significantly associated with smoking status and sex are shown in Supplementary Tables **2**  Supplementary Tables

Genes (10): UPF1, ST14, FUT3, P4HB, TMPRSS4, SURF4, HM13, DPP3, SEC61A1, EIF4G1
Column: 41598_2019_54051_MOESM2_ESM.xlsx-S7_top_Module_Gene-Unnamed_12
Caption: that were significantly associated with smoking status and sex are shown in Supplementary Tables **2**  Supplementary Tables

Genes (10): CIZ1, UQCRC1, MAP2K2, BAG6, SLC25A1, RALY, ADRM1, TADA3, VARS1, RHBDD2
Column: 41598_2019_54051_MOESM2_ESM.xlsx-S7_top_Module_Gene-Unnamed_20
Caption: that were significantly associated with smoking status and sex are shown in Supplementary Tables **2**  Supplementary Tables

Genes (10): IFIT2, IFIT1, DDX60, GBP1, SAMD9L, PLSCR1, HERC5, SAMD9, IFIH1, IFI44
Column: 41598_2019_54051_MOESM2_ESM.xlsx-S7_top_Module_Gene-Unnamed_24
Caption: that were significantly associated with smoking status and sex are shown in Supplementary Tables **2**  Supplementary Tables

Genes (93): KDM3A, NCOA1, ZNF143, MAX, BACH1, ZBTB48, HES1, MXI1, HINFP, NFATC3, RELA, NR4A1, YBX3, E2F7, VDR, CREB3L1, BCL6, CTCF, EPAS1, ZNF341, RB1, SMAD2, ZBTB7A, SREBF1, GLIS2, ID3, ZNF250, CREB1, ESRRA, ZNF789, KLF4, IRF2, ZNF600, SOX17, PHF8, E2F6, TAF1, SAP30, SIN3A, NFE2L2, EZH2, ZNF281, JUND, CAMTA2, ELF1, TRIM22, FOXM1, CREM, ETV4, MSX1, ARNT, SMARCA4, YY1, NONO, STAT1, TCF7L2, MIER1, ETS1, IKZF1, CCNT2, ZNF770, BHLHE40, BCL11A, ZKSCAN1, MAFF, CHD2, IRF1, TP53, NFE2, CEBPA, SMARCC1, HMGN3, MYC, RFX1, GABPA, ZEB2, HIF1A, HSF2, HDAC1, XBP1, NR5A2, MAFK, ZBTB11, KDM5B, EGR1, STAT2, ATF1, MYCN, MAZ, POLR2A, SMAD4, KLF11, ARID1A
Column: 41598_2019_54051_MOESM2_ESM.xlsx-S8_TF_enrichment-Unnamed_1
Caption: that were significantly associated with smoking status and sex are shown in Supplementary Tables **2**  Supplementary Tables

Paper: PMC6879662 (part 2 of 2)
